Paper: PMC5354857
Source: Rummagene, which extracts columns of genes from supplementary tables. Genes are given as human symbols even where the study used another organism, and not in the table's order.

Column: oncotarget-08-4585.nxml--Gene_symbol_1
Caption: sub-networks of co-expression were constructed (PCC > 0.80, P < 0.001), which revealed that 1**2**  The top seven lncRNAs and mRNAs with largest degree in mTOR co-expression subnetworkPRKCHGAB1ITGA4RHOT1ULK1AKT2RICTOR
Genes (7): ULK1, AKT2, ITGA4, RICTOR, RHOT1, GAB1, PRKCH
